Paper: PMC7023360
Gene lists read by software from the paper's tables and supplementary files (Rummagene). Names were converted to human gene symbols, whatever the organism studied; row order is not kept.

Column: foods-09-00003.nxml--Sample_Code
Caption: alkylresorcinol (AR) content of the 7 commercial flours purchased in stores is illustrated in **Table 4**  Total polyphenols and alkylresorcinols in seven wholemeal soft wheat flours of six different brands purchased in storesFreeC1C2C3C4C5C6C7
Genes (6): C2, C3, C4A, C5, C6, C7
